Paper: PMC9398501
Gene lists read by software from the paper's tables and supplementary files (Rummagene). Names were converted to human gene symbols, whatever the organism studied; row order is not kept.

Column: 13071_2022_5405_MOESM16_ESM.xlsx-TZ_48h-vs-C_48h-gene
Caption: pathways were significantly enriched within the categories TZ_24h-vs-C_24h, TZ_48h-vs-C_48h and TZ_48h-vs-TZ_24h, respectively (Additional file **16**)  Additional file 16: Data S13. Kyoto Encyclopedia of Genes and Genomes (KEGG) pathway enrichment analysis of all cis-target genes for the differentially expressed lncRNAs (DElncRNAs)
Genes (8): AADAT, CACNA1A, CACNA1C, CDC5L, COL11A1, FABP5, IRF1, JUN

Column: 13071_2022_5405_MOESM1_ESM.xlsx-mRNAs-Gene_name
Caption: A total of **1**  Additional file 1: Data S1. The primer sequences used in this study by quantitative real-time PCR (qRT‑PCR)
Genes (6): CD14, FOS, JUN, MAP3K8, NFKB1, TGFB2

Column: 13071_2022_5405_MOESM11_ESM.xlsx-TZ_24h-vs-C_24h-gene_symbol
Caption: 35, 29 and one relationship within categories TZ_24h-vs-C_24h, TZ_48h-vs-C_48h and TZ_48h-vs-TZ_24h, respectively (Additional file **11**)  Additional file 11: Data S9. The cis-target genes predicted for differentially expressed lncRNAs (DElncRNAs)
Genes (22): AADAT, ADAMTS7, ATP10B, CACNA1A, CACNA1C, CDC20B, CDC5L, DPY19L1, EREG, FABP5, HMCN1, IL7, IRF1, JUN, LHFPL2, MOCOS, MSC, SOX4, SOX5, STC2, TMEM178B, TSPAN18

Column: 13071_2022_5405_MOESM11_ESM.xlsx-TZ_48h-vs-C_48h-gene_symbol
Genes (22): AADAT, ATP10B, CACNA1A, CACNA1C, CDC5L, COL11A1, DPY19L1, EREG, FABP5, IKZF2, IRF1, JUN, LHFPL2, MOCOS, PRDX6, PRR16, RHBDL3, SOX4, SOX5, STC2, TMEM108, TMEM178B

Column: 13071_2022_5405_MOESM8_ESM.xlsx-TZ_24h-vs-C_24h-mRNA; 13071_2022_5405_MOESM5_ESM.xlsx-TZ_24h-vs-C_24h-gene_id
Caption: The co-expression analysis identified 61,001, 99,774 and 9306 DElncRNA-DEmRNA relationships within the categories TZ_24h-vs-C_24h, TZ_4**8**  Additional file 8: Data S8. The gene co-expression analysis of differentially expressed (DE) lncRNAs and DEmRNAs
Genes (786): A4GALT, AADACL3, AADAT, ABCA12, ABCB1, ABCC3, ABL2, ACAT2, ACKR1, ACOD1, ACSL5, ACSS3, ADA, ADAMTS14, ADAMTS18, ADAMTS3, ADAMTS5, ADAMTS7, ADAMTS9, ADAMTSL1, ADGRB2, ADGRL3, ADM, ADPRH, AGTR1, AHI1, AK4, ALAS1, ALCAM, ALDH1A1, ALDH1A2, ALKAL1, ALOX12, AMIGO2, AMPD3, ANGPT1, ANGPTL4, ANK2, ANKRD1, ANKRD37, APBB3, APH1B, AREG, ARG2, ARHGAP17, ARHGAP25, ARHGAP26, ARHGAP42, ARHGAP44, ARHGAP9, ARL4C, ARRB1, ART5, ASAP3, ASPN, ASZ1, ATOH8, ATP10B, ATP13A3, ATP13A4, AVPI1, AXL, B3GALT1, BACE2, BAMBI, BASP1, BATF2, BDKRB1, BDKRB2, BDNF, BEST1, BHLHE41, BMF, BMP2, BMP7, BNIP3, BPIFB1, BRSK2, BST1, C1GALT1C1L, C1QL3, C1QTNF1, C1R, C2, C3, CA12, CACNA1A, CACNA1C, CACNA1G, CACNB4, CADM3, CADM4, CADPS2, CALCRL, CAPN13, CAPNS2, CATSPERB, CBFA2T3, CC2D2B, CCBE1, CCDC136, CCDC146, CCDC159, CCDC170, CCDC80, CCDC85A, CCDC88C, CCL20, CCL5, CCN5, CCN6, CD14, CD248, CD274, CD40, CD44, CD47, CD7, CD9, CDA, CDC20B, CDC5L, CDH1, CDH18, CDKN1C, CDO1, CEBPD, CELF6, CFAP91, CFB, CHI3L1, CHI3L2, CHN1, CHODL, CHRD, CHRM2, CHST15, CIBAR2, CIMIP2A, CIMIP2B, CLDN1, CLEC4D, CLEC4E, CLUH, CMPK2, CNTNAP5, COL23A1, CORO2A, CPNE4, CPOX, CRABP2, CRACD, CRACR2B, CRISPLD2, CSDC2, CSF2, CSF3, CSGALNACT1, CSRP2, CTNNA3, CTNNAL1, CTSC, CX3CL1, CXADR, CXCL12, CXCL16, CXCL8, CXXC5, CYRIA, CYTIP, DAO, DDAH2, DGKB, DHRS3, DIO2, DLL1, DMKN, DMTN, DNASE1L3, DNM1, DPP4, DPT, DPY19L1, DRAM1, DUSP26, DUSP4, E2F2, EAF2, EDN1, EEF1A2, EEF1AKMT3, EFCAB3, EGLN3, EHD3, EIF4EBP3, ELAPOR2, ELOVL3, EMB, ENO4, ENOX1, ENPP1, ENPP3, ENTPD2, EPAS1, EPB41L4B, EPN3, ERAP1, ERAP2, EREG, ERG, ESR1, ETS1, EXOC3L4, EXPH5, F2RL1, FABP5, FADS1, FADS2, FAM222A, FAM3B, FAM78B, FAT4, FBLN2, FBP2, FGF10, FGF14, FGF22, FGFR1, FGL2, FGR, FHL2, FKBP5, FLNC, FNDC4, FOS, FOXF1, FREM3, FRRS1, FTH1, FUT1, FUT9, FYN, FZD5, FZD8, GABRA4, GABRB1, GALNT16, GAS1, GAS2, GASK1B, GCM1, GDF10, GDPD1, GDPD5, GHR, GINM1, GJA5, GLDC, GLIPR1, GLIS2, GPBAR1, GPD1L, GPR37, GPR68, GPR84, GPRC5A, GPRC5C, GREM1, GRID2, GRP, GSAP, GUCY1A1, GUCY1B1, HAAO, HAPLN1, HERC6, HES1, HEY1, HHLA2, HKDC1, HMCN1, HOMER2, HOPX, HOXA10, HPGD, HS6ST3, HSD11B1, HSD17B13, HSD17B7, HSPA12A, HSPA6, HSPB7, HTR2A, HTR4, ICAM1, ICAM4, ICAM5, ID1, ID3, ID4, IER3, IFIH1, IFIT2, IGFBP1, IGFBP3, IGFBP5, IGSF3, IKBKE, IKZF2, IL11RA, IL16, IL18R1, IL1A, IL1B, IL1RAP, IL33, IL33R, IL34, IL36B, IL37, IL6, IL7, ILDR1, INHBB, INPP1, INSC, INSL6, IRAK2, IRAK3, IRF1, IRS2, ISG15, ISL1, ITGA10, ITGA6, ITGB3, ITGB4, ITGB8, ITPR3, IZUMO1, JADE1, JAK2, JAM2, JPH2, JUN, KANK2, KCNB2, KCNH7, KCTD12, KDM8, KIAA0408, KIAA1217, KIAA1671, KIF21A, KIRREL2, KLF15, KLF9, KLHDC8B, KLHL38, KLK10, KNG1, KRT14, KRT8, LACTB, LAD1, LAMA2, LAMA3, LAMA4, LAMB4, LBH, LCMT1, LDB2, LEPR, LFNG, LGI3, LHFPL2, LHFPL3, LIF, LIPC, LIPI, LMCD1, LPAR1, LPCAT2, LPIN1, LRRC15, LRRC31, LRRC4C, LRRC7, LRRTM3, LSAMP, LSP1, LTB4R, LTBP1, LUZP2, LY6G6C, LY6G6F, LYPD1, LZTS1, MACC1, MAFF, MAP1LC3B, MAP3K8, MAT1A, MAT2B, MCHR1, MELTF, MEX3B, MINAR1, MMD, MMP1, MOB3B, MOCOS, MSC, MST1R, MT3, MTCL3, MTSS1, MUC1, MUC20, MVD, MX1, MX2, MYBPH, MYCL, MYL1, MYLK, MYO7A, MYRFL, NAB1, NCALD, NCCRP1, NCF1, NCF4, NEFH, NFIA, NFIB, NFIL3, NFKB1, NFKB2, NFKBIA, NFKBIZ, NGF, NGFR, NINJ1, NIPAL4, NKAIN2, NKD1, NKX3-1, NLGN1, NLRP3, NMI, NOCT, NOD1, NODAL, NOG, NPNT, NPPB, NPR1, NPR3, NR3C1, NR4A2, NR4A3, NRG1, NTNG2, OCIAD2, OCLN, OGN, OLFML2B, OLR1, OMD, ONECUT2, OSBPL3, OSM, OTOF, OTULINL, OXER1, P3H2, PAK6, PALD1, PAMR1, PAPSS2, PAQR9, PARM1, PARP14, PAWR, PAX9, PCDH7, PCDH9, PCDHB7, PCLO, PCSK5, PDCD1LG2, PDE4B, PDE7B, PDPN, PDXK, PDZD7, PEG10, PFKFB3, PGLYRP2, PGM2, PHYHIP, PIEZO2, PKD2L1, PLA2G4A, PLAU, PLCL1, PLEKHD1, PLEKHG4, PLK2, PLPP3, PLTP, PLXNC1, PM20D1, PM20D2, POPDC3, POSTN, POU2F2, PPARGC1A, PPL, PPM1E, PPM1H, PPP1R16B, PPP1R3C, PPP1R9A, PPP2R2B, PPP4R4, PRDM1, PRDX6, PRKG2, PRR16, PRSS23, PRSS35, PSMB10, PSMB8, PSMB9, PTGDR, PTGES, PTGFR, PTGS2, PTPN1, PTPN12, PTPN6, PTPRU, PTX3, QRFP, RAB11FIP4, RAB17, RAB19, RAB3IP, RAB8B, RAET1E, RASGRF1, RASGRF2, RASSF4, RBMS3, RCSD1, RDH10, RDH11, RELB, RFLNB, RFTN1, RGCC, RGL1, RGS16, RGS2, RGS22, RGS7BP, RHOH, RIPK2, RIPOR2, RIPOR3, RNASE13, RNASEL, RND1, RNF112, RNF125, RNF13, RNF144A, RNF144B, RNF149, RNF213, ROBO1, ROR1, RORA, RORC, RPH3A, RSAD2, RSPO1, RTN1, RTP4, RUFY4, RUSC2, S100A8, S1PR1, S1PR3, SACK1E, SALL4, SAMD11, SATB1, SCN3A, SCUBE2, SDC4, SDR9C7, SELE, SELENBP1, SELP, SEMA3A, SEMA6A, SEMA6D, SERPINB5, SERPINE2, SERTAD4, SESN3, SFTPC, SH2D1B, SH3BP4, SH3GL2, SH3TC2, SHC3, SIK1, SIPA1L1, SIRPA, SLAMF8, SLC14A1, SLC15A3, SLC16A3, SLC16A6, SLC1A2, SLC26A4, SLC26A8, SLC26A9, SLC28A1, SLC2A1, SLC2A12, SLC2A6, SLC31A2, SLC35F1, SLC35G6, SLC37A2, SLC38A3, SLC39A12, SLC39A14, SLC39A8, SLC41A1, SLC44A5, SLC46A2, SLC46A3, SLC47A1, SLC52A3, SLC6A2, SLC6A6, SLC7A8, SLC8A1, SLC9A3, SLC9C2, SLCO1A2, SLCO2A1, SLCO4A1, SLIT3, SLITRK5, SLITRK6, SMIM14, SMIM3, SNCAIP, SOCS2, SOD2, SORBS1, SOX4, SOX5, SOX9, SPATC1L, SPP2, SPR, SPTBN4, SRA1, SRCIN1, SRGAP3, ST8SIA5, STAB2, STAC, STC2, STEAP1, STEAP2, STEAP4, STK17B, STRA6, STRC, STX11, SVEP1, SVIP, SYNC, SYT1, SYT16, SYTL1, TANC2, TAS2R38, TBC1D16, TBC1D2B, TBC1D30, TBC1D9, TBX15, TBX2, TC2N, TECPR1, TEX15, TFAP2C, TGFB2, THBS2, THPO, TIFA, TIMP3, TLE4, TLL1, TLR2, TLR3, TLR9, TM7SF2, TMCC3, TMEM100, TMEM154, TMEM176A, TMEM176B, TMEM178B, TMEM238, TMOD2, TMPRSS2, TMTC2, TNFAIP2, TNFAIP3, TNFAIP8, TNFRSF11B, TNFRSF21, TNFRSF8, TNFSF10, TNFSF13B, TNFSF15, TNFSF18, TNFSF4, TNIP1, TNNI3, TNNT3, TNP2, TNXB, TP53I11, TPH2, TPMT, TRANK1, TREM1, TRHDE, TRIM15, TRIM16, TRMT9B, TRPA1, TRPC4, TRPM2, TSFM, TSKS, TSPAN18, TSPAN2, TUBAL3, TYK2, UBE2QL1, UGDH, UHRF2, USP54, VCAN, VWA5A, VWA7, VWCE, VWF, WDR17, WHAMM, WNT5A, WNT5B, WNT6, XAF1, XRCC4, ZBP1, ZBTB7C, ZC3H12A, ZC3H12D, ZEB2, ZMYND15, ZNF697, ZNRF2

Column: 13071_2022_5405_MOESM8_ESM.xlsx-TZ_48h-vs-C_48h-mRNA; 13071_2022_5405_MOESM5_ESM.xlsx-TZ_48h-vs-C_48h-gene_id
Genes (1035): AADACL3, AADAT, ABCA12, ABCB1, ABCC3, ABCC9, ABHD18, ABHD2, ABI3BP, ACAT2, ACER2, ACOD1, ACSL5, ACSL6, ACSS2, ACSS3, ADA, ADAM12, ADAM20, ADAM28, ADAMTS14, ADAMTS15, ADAMTS20, ADAMTS3, ADAMTS5, ADAMTS7, ADAMTS9, ADAMTSL1, ADGRE3, ADGRG3, ADGRL3, ADM, ADRB1, AFP, AGTR1, AHI1, AK4, AKAP5, AKR1D1, ALCAM, ALDH1A1, ALDH1A2, ALKAL1, ALOX12, ALOX5, AMIGO2, AMPD3, AMPH, ANGPT1, ANGPTL4, ANK1, ANK2, ANKH, ANKLE1, ANKRD1, ANKRD33, ANKRD37, APBA1, APLNR, APOA1, AREG, ARG2, ARHGAP17, ARHGAP26, ARHGAP42, ARID5A, ARL4C, ARMC12, ARRB1, ARRDC2, ART5, ASAP3, ASCL4, ASPM, ASPN, ATG9B, ATOH8, ATP10B, ATP7B, ATP8B1, AURKB, AVPI1, AXDND1, AXL, B3GALT1, BACE2, BAMBI, BARD1, BASP1, BATF2, BCL7A, BDKRB1, BDKRB2, BDNF, BEND7, BEST1, BHLHE41, BIRC5, BMF, BMP10, BNIP3, BOK, BPIFB1, BST1, BTG3, BUB1B, C1QL1, C1QL3, C1R, C1S, C2, C3, CA12, CA8, CABLES1, CACNA1A, CACNA1C, CACNA1G, CACNB4, CACNG4, CADM3, CADPS2, CALCRL, CALHM1, CAND2, CAPN5, CATSPERB, CBFA2T3, CCBE1, CCDC126, CCDC146, CCDC158, CCDC178, CCDC184, CCDC80, CCDC88C, CCL20, CCL5, CCN1, CCN5, CCNA2, CCNB1, CCNF, CCPG1, CD14, CD248, CD274, CD40, CD44, CD7, CDA, CDC20, CDC20B, CDC5L, CDCA2, CDCA3, CDH18, CDH2, CDH4, CDK1, CDK5R1, CDKN2C, CEBPD, CEMIP, CENPA, CENPE, CENPL, CENPN, CENPW, CFAP206, CFAP46, CFAP91, CFB, CH25H, CHI3L1, CHI3L2, CHODL, CHRM4, CHRNB2, CIART, CISH, CITED4, CKAP2, CLEC11A, CLEC4E, CLIC3, CLUH, CMC2, CNPY1, CNTNAP5, COL11A1, COL1A1, COL1A2, COL23A1, COL26A1, COL5A1, COL6A3, COL6A5, CPEB1, CPNE4, CRACD, CREB3L3, CRISPLD2, CSF2, CSF3, CSMD2, CSRNP1, CST6, CTNNA3, CTPS1, CTSL, CXADR, CXCL14, CXCL16, CXCL8, CXCR4, CXXC5, CYFIP2, CYRIA, CYTH3, DACT1, DAO, DAPP1, DBF4B, DCHS1, DCTPP1, DDAH1, DDAH2, DDIT4, DDX41, DEFB132, DEPDC1, DEPDC1B, DGKB, DHCR7, DHODH, DHRS3, DISP3, DLGAP5, DMKN, DMTN, DMXL2, DNAH10, DNAJB9, DNER, DPP4, DPY19L1, DPYSL3, DRC12, DUSP1, DUSP2, DUSP26, DUSP4, DUSP5, DUSP6, DYNC1I1, DZIP3, E2F8, EAF2, ECE1, EDN1, EEF1A2, EFCAB13, EFNB3, EGLN3, EGR1, EGR2, EGR3, EHMT2, ELAPOR2, ELN, ELOVL3, ELOVL4, EMB, ENO4, ENPP1, ENPP2, ENPP3, ENTPD2, ENTREP1, EPAS1, EPHA4, EPHX2, EPHX4, EPN3, ERAP1, ERAP2, ERBB4, EREG, ERG, ERO1A, ERRFI1, ESCO2, ESM1, ESR1, ESRP1, ETS2, EVA1B, EXOC3L4, EXTL1, F2RL1, FABP5, FADS2, FAM117B, FAM124A, FAM162A, FAM221A, FAM3B, FAM78B, FAM89A, FBLN2, FBLN5, FBLN7, FBP2, FBXL16, FBXO33, FGF10, FGFR1, FGL2, FGR, FHL2, FHOD3, FJX1, FMOD, FNDC4, FNDC7, FOS, FOSB, FOXA1, FOXH1, FOXM1, FRAS1, FRMD3, FRRS1, FST, FTH1, FUT9, FYN, FZD5, FZD8, GAB2, GABRA4, GABRB1, GALM, GALR3, GAS2, GCAT, GCLC, GCNT4, GDF10, GDPD1, GDPD5, GFPT2, GFRA3, GHR, GJA5, GJB2, GJB7, GLDC, GLIPR1, GLIS2, GPD1L, GPNMB, GPR137C, GPR39, GPR45, GPR84, GPR85, GPRC5A, GPRC5B, GPRC5C, GRAMD1B, GREM1, GRID2, GRP, GSAP, GSDMB, GSG1, GUCY1A1, GZMA, HAAO, HAPLN1, HAS2, HEATR4, HENMT1, HES1, HEY1, HHLA2, HIF1A, HIPK2, HJURP, HK1, HK2, HMOX1, HOMER2, HOOK2, HOXA10, HOXB2, HOXC10, HOXC13, HPCAL4, HPDL, HPGD, HS6ST3, HSD11B1, HSD11B2, HSD17B13, HSD17B7, HSPA4L, HSPA6, HSPB7, HTR1B, HTR2A, HTR4, HTRA3, ICAM1, ICAM4, ICAM5, ID1, ID3, ID4, IER5, IFIT2, IFITM5, IGF2, IGFBP1, IGFBP3, IGFBP5, IGSF3, IGSF9B, IKBKE, IKZF2, IL11RA, IL16, IL17RB, IL18R1, IL1A, IL1RAP, IL21R, IL27, IL33, IL33R, IL34, IL36B, IL37, IL5, IL6, IL7, INHBB, INPP1, INSC, INSL6, IQCK, IRAK2, IRAK3, IRF1, IRF7, ISL1, ITGA10, ITGB3, ITGB8, JADE1, JAKMIP2, JCAD, JUN, KCNA3, KCNB2, KCNG3, KCNH1, KCNH7, KCNJ11, KCNJ5, KCNK12, KCNN4, KCTD12, KDM1B, KDM8, KERA, KIAA0408, KIAA1549L, KIAA1671, KIAA1958, KIF11, KIF18B, KIF1A, KIF20B, KIF21A, KIF22, KIF2C, KIF5A, KIFC1, KLF15, KLF9, KLHDC8B, KLHL38, KLK10, KNG1, KNL1, KRABD2, KRT14, KRT8, LACTB, LAD1, LAMA2, LAMA3, LAMA4, LAMB4, LBH, LCMT1, LCP2, LCTL, LDB2, LDHA, LEPR, LFNG, LGI3, LHFPL2, LHFPL3, LIF, LIN7A, LIPA, LMCD1, LMNB2, LMNTD2, LPAR1, LPCAT2, LPIN1, LRATD1, LRRC15, LRRC31, LRRC4C, LRRC75A, LRRTM3, LSAMP, LTBP1, LUZP2, LY6G6C, LY6G6D, LY6G6F, LZTS1, MACC1, MAP1LC3B, MAP1LC3C, MAP3K1, MAP3K13, MAP3K8, MAPK8IP2, MCHR1, MDFI, MED12L, MEIS1, MELTF, MERTK, MEX3A, MEX3B, MICU3, MINAR1, MINK1, MIS18A, MKI67, MMD, MMP27, MOB3B, MOCOS, MSC, MST1R, MSX1, MTSS1, MTUS2, MVD, MX2, MXI1, MYBL1, MYBPH, MYCL, MYL1, MYO15A, MYO1G, MYO5C, MYO7A, MYORG, MYRFL, NCALD, NCCRP1, NCF1, NCF4, NCMAP, NDC80, NEK2, NEURL1B, NEURL3, NEXN, NFATC4, NFIA, NFIB, NFIL3, NFKB1, NFKB2, NFKBIA, NFKBIZ, NGF, NIBAN1, NID2, NINJ1, NKAIN2, NKD1, NKX3-1, NLGN1, NLRP3, NOBOX, NOCT, NOD1, NODAL, NOP10, NPAS4, NPFFR2, NPHS1, NPL, NPPB, NPR1, NPR3, NPTX1, NPTXR, NPY2R, NR2E1, NR3C1, NR4A2, NR4A3, NREP, NRG1, NRIP3, NRP1, NRSN2, NSUN7, NUAK1, NUDT13, NUF2, NUSAP1, NUTM1, OCA2, OCIAD2, OCLN, OGN, OIP5, OLFML1, OLFML2B, OLR1, OMD, OSBPL3, OSM, OXER1, PAK6, PALD1, PAMR1, PAPSS2, PAQR9, PARP14, PBK, PCDHB1, PCDHB7, PCLAF, PCNA, PCOLCE2, PCSK5, PCYT2, PDCD1LG2, PDE4B, PDE6A, PDE7B, PDK1, PDXK, PDZK1IP1, PECR, PEX5L, PFKFB3, PGM2, PHYHIP, PIEZO2, PIF1, PIK3AP1, PIM1, PIP4P2, PITPNM3, PKP3, PLA2G15, PLA2G4A, PLCG2, PLCL1, PLD5, PLEKHG4, PLEKHO2, PLIN2, PLK2, PLPP3, PLPPR1, PLTP, PM20D2, PODN, POFUT4, POLN, POLR2L, POPDC3, POSTN, POU2F2, PPBP, PPFIA3, PPM1J, PPM1L, PPP1R16B, PPP1R1B, PPP1R3A, PPP1R3C, PPP2R2B, PPP4R4, PRC1, PRDM1, PRDM16, PRDX6, PRKG2, PRMT8, PROKR2, PRR16, PRR5L, PRSS23, PRSS35, PSMB10, PSMB11, PSMB8, PSMB9, PTGER4, PTGES, PTGFR, PTGS2, PTHLH, PTPN12, PTPRU, PTTG1, PTX3, QRFPR, RAB17, RAB19, RAB27B, RAB29, RAB32, RAB3IP, RAB44, RAB8B, RALGAPA2, RALGPS2, RARB, RASGEF1C, RASGRF1, RASGRF2, RASL11B, RASSF4, RBMS3, RCSD1, RDH10, RDH11, RELB, RFTN1, RFTN2, RGL1, RGS16, RGS2, RGS3, RGS7BP, RHBDL3, RHOH, RIN2, RINL, RIPK2, RIPOR2, RNASE2, RNASEL, RND1, RNF125, RNF13, RNF144A, RNF144B, RNF148, RNF213, RNFT2, ROBO1, RORA, RORC, RPH3A, RRM2, RSAD2, RSPO1, RTP4, RUFY4, RUNDC3A, S100A10, S100A2, S100A8, S100A9, S1PR1, S1PR3, SACK1E, SAMD12, SAMD3, SAT2, SATB1, SBK1, SBSPON, SCG5, SCN3A, SDC2, SEL1L3, SELE, SELENOP, SEMA3C, SEMA4B, SEMA6D, SERPINB5, SERPINI1, SERTAD4, SFXN5, SGSM1, SH2D1B, SH3BGRL2, SH3BP4, SH3GL2, SH3TC2, SHC4, SHMT1, SIK1, SIRPA, SIT1, SLAMF8, SLAMF9, SLC14A1, SLC15A3, SLC16A3, SLC1A2, SLC24A3, SLC26A4, SLC26A7, SLC26A8, SLC26A9, SLC2A12, SLC2A6, SLC31A1, SLC31A2, SLC36A2, SLC37A2, SLC38A8, SLC39A14, SLC39A8, SLC3A1, SLC44A5, SLC46A2, SLC46A3, SLC47A1, SLC4A10, SLC4A4, SLC4A5, SLC4A8, SLC4A9, SLC5A11, SLC5A3, SLC5A6, SLC6A2, SLC6A6, SLC7A11, SLC7A8, SLC8A1, SLC9A9, SLC9C2, SLCO2A1, SLCO5A1, SLIT3, SLITRK5, SLITRK6, SNAP91, SOAT2, SOCS2, SOCS3, SOD2, SORBS1, SOX21, SOX4, SOX5, SOX9, SPARC, SPC24, SPHK1, SPP1, SPP2, SPR, SPRY1, SPTBN4, SRA1, SRCIN1, SRGAP3, SSC5D, STAB2, STAC, STARD10, STC1, STC2, STEAP1, STEAP4, STK17B, STK32A, STRA6, STRC, SVEP1, SVIL, SVOP, SYBU, SYNC, SYT1, SYT11, SYT16, SYT4, TACC3, TACR2, TAS2R60, TBC1D16, TBC1D2B, TBC1D9, TBX2, TBX4, TBXAS1, TCAIM, TCP11L1, TECPR1, TENT5A, TES, TGFA, TGFB2, TGFB3, TGFBI, TGM1, TGM2, THBS2, THSD1, THSD7B, TIFA, TIMP3, TIPE2, TLCD1, TLR2, TLR3, TM4SF19, TM7SF2, TMCC3, TMEFF2, TMEM100, TMEM108, TMEM154, TMEM158, TMEM176A, TMEM176B, TMEM178B, TMEM196, TMEM97, TMOD2, TMPRSS2, TMTC2, TNFAIP2, TNFAIP3, TNFAIP8, TNFRSF11B, TNFRSF12A, TNFRSF21, TNFSF13B, TNFSF15, TNFSF18, TNFSF4, TNIP1, TOP2A, TP53I11, TPH2, TPPP3, TRANK1, TREM1, TRHDE, TRIM15, TRIM16, TRIOBP, TRPA1, TRPC4, TRPM2, TRPM3, TRPM6, TRPM8, TSFM, TSPAN13, TTK, TUBB6, TXNDC16, TXNDC8, UAP1L1, UBE2C, UHRF1, UHRF2, UNC79, VASH2, VAV3, VCAN, VGF, VWA7, VWCE, VWF, WASF1, WDR17, WHRN, WIF1, WNT4, WNT5A, WNT5B, WNT6, XAF1, XDH, XRCC4, ZBP1, ZBTB12, ZC3H12A, ZDHHC14, ZEB2, ZFP36, ZFP37, ZHX2, ZMYND15, ZNF10, ZNF395, ZNF423, ZNF501, ZNF532, ZNF697, ZNF827, ZNRF2

Column: 13071_2022_5405_MOESM8_ESM.xlsx-TZ_48h-vs-TZ_24h-mRNA
Genes (396): ABAT, ABCC9, ABHD1, ABHD18, ACHE, ACSS2, ACTL10, ADAMTS5, ADGRE3, AIF1L, ALKAL2, ALOX5, AMPH, ANKRD33, ANKRD55, ANKS1B, ANXA9, APBA1, ARHGAP18, ATP13A4, AURKB, BAMBI, BEND5, BEND7, BHLHE41, BIRC5, BNIP3, BSN, BUB1B, C1QTNF1, CACNG4, CAPN13, CASQ2, CATSPER3, CC2D2B, CCDC184, CCDC85A, CCDC92, CCL20, CCL5, CCNA2, CCNB1, CCNF, CCSER1, CD40, CD48, CDC20, CDC6, CDCA2, CDCA3, CDCA7, CDK1, CDKL2, CELF2, CENPA, CENPE, CENPL, CENPN, CENPW, CERT1, CHCHD6, CHKA, CHRNB2, CIART, CIDEC, CISH, CKAP2, CLEC11A, CLEC4E, CLTB, CNPY1, CNTN1, CPEB1, CPED1, CPM, CRABP2, CRACD, CRB1, CREB5, CSF3, CSGALNACT1, CTNS, CTSC, CUX2, CX3CL1, CXCL14, DACH1, DACT1, DAO, DCTPP1, DDIT3, DEPDC1, DHCR7, DIO2, DLG2, DLGAP5, DLX2, DNAH10, DNAJB9, DRC1, DRC12, DTNA, DUOX2, DYNC1I1, E2F8, EEF1A2, EGLN3, ELOVL3, ENOX1, EPHA6, ERBB4, ERO1A, ESCO2, ESM1, EXO1, EXOC3L4, EXTL1, FANCD2, FAT2, FBP2, FBXO5, FGF19, FGF23, FGR, FLRT3, FOXA1, FRAS1, FSTL5, GARIN1B, GAS2, GCNT4, GFI1, GFRA3, GJB7, GLDN, GLRA3, GPNMB, GPR137C, GPR17, GPR35, GPR68, GPR85, GZMA, HAS2, HEATR4, HJURP, HMMR, HMOX1, HOOK2, HOPX, HOXC10, HPSE, HSD11B2, HSPA4L, HSPB8, HTR2A, ICOSLG, ID1, IGFBP1, IGFBP3, IL11, IL27, IL33R, IL37, ILDR1, INHBE, IRAG2, ISG15, JAKMIP2, KCNC3, KCTD16, KIAA1549L, KIF11, KIF14, KIF15, KIF18B, KIF1A, KIF20A, KIF20B, KIF22, KIF2C, KIFC1, KLF15, KNG1, LENEP, LIMS2, LIN7A, LIPG, LRRC31, LRRC75A, LRRIQ1, LTB4R, LY6G6C, LYST, MACC1, MAGI2, MAP2K6, MAP3K13, MAP3K8, MARCKS, MAST1, MAT1A, MDGA2, MEDAG, MGST2, MICU3, MIS18A, MKI67, MLLT11, MMP1, MMP27, MMP3, MORN4, MPL, MPP7, MPV17L, MUC1, MUC15, MXI1, MYB, MYH15, MYLK, MYO15A, MYO1G, MYO7B, MYORG, NCAPG2, NCF2, NDC80, NEK2, NEURL1B, NFIB, NIBAN1, NIPAL4, NPAS4, NPNT, NPR3, NREP, NRG1, NRIP3, NRSN2, NUF2, NUSAP1, OCA2, OIP5, OSCAR, OTOF, OTULINL, PARM1, PBK, PCBP3, PCDH7, PCGF5, PCLAF, PCNA, PDCD1LG2, PDZD7, PDZK1IP1, PEG10, PFKFB3, PIK3AP1, PIK3CD, PITPNM3, PITX1, PKIG, PLA2G15, PLCG2, PLCXD2, PLIN2, PLPPR1, PNPLA3, POSTN, PPFIA3, PPP1R15A, PPP1R16B, PPP1R1B, PPP1R3A, PPP1R3C, PPP1R9A, PPP2R2B, PRDM16, PRR11, PRUNE2, PRXL2A, PSMB11, PTPRR, PTTG1, QRFPR, RAB15, RAB32, RAB38, RALGAPA2, RASGEF1C, RASSF9, RFTN2, RNASE2, RND2, RORA, RPUSD3, RRAGD, RRM2, RSPO2, RTN1, S1PR1, SAMD12, SAMD13, SAMD3, SAT2, SCN2A, SCP2D1, SDK1, SEL1L3, SELE, SELP, SEMA3E, SERINC2, SFTPC, SH3BGRL2, SHCBP1, SHF, SHMT1, SLAMF8, SLC12A1, SLC19A2, SLC22A14, SLC26A4, SLC26A7, SLC28A1, SLC2A3, SLC31A2, SLC37A2, SLC38A8, SLC3A1, SLC47A1, SLC4A10, SLC52A3, SLC5A6, SLC6A2, SLC9A3, SLC9A9, SLCO4A1, SNAP91, SNTB1, SOAT2, SOCS3, SORCS2, SORT1, SOX4, SPAG5, SPNS2, SPRY1, SRGAP3, ST8SIA2, STAP2, STARD10, STC2, STEAP4, STRA6, STRC, STX11, SVIL, SYT11, TES, TGFB2, TGM2, TLR2, TM4SF19, TM7SF2, TMEFF2, TMEM117, TMEM158, TMEM238, TNC, TNFAIP2, TNFSF15, TOP2A, TRIOBP, TRPM2, TRPM3, TRPM6, TRPM8, TTK, TUBA1C, TUBAL3, UAP1L1, UBE2C, UHRF1, UNC13B, VAT1, WASF1, WNT6, ZC3H12D, ZDHHC14, ZNF827, ZSCAN22, ZWINT

Column: 13071_2022_5405_MOESM4_ESM.xlsx-TZ_24h-vs-C_24h-partnerRNA_gene
Caption: DE profiles of lncRNAs and mRNAs, 12 samples were divided into three categories: (i) TZ_2**4**  Additional file 4: Data S4. All differentially expressed lncRNAs (DElncRNAs)
Genes (58): AADAT, ADAMTS7, APCDD1L, ATP10B, BNIP3, CACNA1A, CACNA1C, CCDC88A, CCN2, CDC20B, CDC5L, COL11A1, DCN, DHX15, DPY19L1, EAPP, EREG, ERICH4, FABP5, GABRA2, GOLM2, GPI, HMCN1, IER5, IL7, IRF1, JUN, KRT7, LHFPL2, MAPK1IP1L, MGAT4B, MOCOS, MSC, PAWR, PDE4D, PLXDC2, POT1, PREX1, PRKCB, PRRX2, RNF220, SAYSD1, SGSM3, SLC22A5, SLC39A11, SMCP, SOX4, SOX5, SP2, STC2, TEP1, TFAP4, TGDS, TGFBI, TMEM178B, TNS3, TSPAN18, TTC17

Column: 13071_2022_5405_MOESM4_ESM.xlsx-TZ_48h-vs-C_48h-partnerRNA_gene
Caption: DE profiles of lncRNAs and mRNAs, 12 samples were divided into three categories: (i) TZ_2**4**  Additional file 4: Data S4. All differentially expressed lncRNAs (DElncRNAs)
Genes (78): AADAT, ACO1, ANKRD49, ATP10B, BMP2, CACNA1A, CACNA1C, CCDC88A, CDC5L, CILK1, COL11A1, COL5A1, COPG2, DCN, DHX15, DPY19L1, DSCAML1, DYRK1A, EAPP, EREG, ERICH4, ESCO2, EXOC6B, FABP5, FBXL17, GABRA2, GPI, IER5, IKZF2, IRF1, JAKMIP3, JUN, KRTDAP, LHFPL2, LRFN5, LYPLAL1, MOCOS, MSC, MSRA, MYBL2, NAV3, NOVA1, NR2F1, PDE4D, PDGFC, PFKFB3, PPARA, PRDX6, PREX1, PRKCB, PRR16, PRRX2, RFX2, RGS20, RHBDL3, RSBN1L, RWDD2B, SGSM3, SLC22A5, SLC39A11, SMIM3, SOX4, SOX5, SP2, STC2, TFAP4, TGDS, TLE4, TMEM108, TMEM178B, TNRC18, TNS3, TOMM7, TRAF7, UBE2K, UTRN, WDR11, ZNHIT6

Column: 13071_2022_5405_MOESM4_ESM.xlsx-TZ_48h-vs-TZ_24h-partnerRNA_gene
Caption: DE profiles of lncRNAs and mRNAs, 12 samples were divided into three categories: (i) TZ_2**4**  Additional file 4: Data S4. All differentially expressed lncRNAs (DElncRNAs)
Genes (24): ATP10B, BCKDHA, BCL10, BTG2, COPG2, EAPP, ESCO2, KLF13, LYPLAL1, MAP4K3, MYBL2, NAV3, PDE10A, PDXDC1, PFKFB3, PREX1, PRKCB, RFX2, RWDD2B, SLC39A11, SNX6, TEP1, TEX14, VLDLR

Column: 13071_2022_5405_MOESM5_ESM.xlsx-TZ_48h-vs-TZ_24h-gene_id
Caption: (TZ_48h-vs-TZ_24h). The number of DElncRNAs in the TZ_24h-vs-C_24h, TZ_48h-vs-C_48h and TZ_48h-vs-TZ_24h categories was 88 (**5**)  Additional file 5: Data S5. All differentially expressed mRNAs (DEmRNAs)
Genes (397): ABAT, ABCC9, ABHD1, ABHD18, ACHE, ACSS2, ACTL10, ADAMTS5, ADGRE3, AIF1L, ALKAL2, ALOX5, AMPH, ANKRD33, ANKRD55, ANKS1B, ANXA9, APBA1, ARHGAP18, ATP13A4, AURKB, BAMBI, BEND5, BEND7, BHLHE41, BIRC5, BNIP3, BSN, BUB1B, C1QTNF1, CACNG4, CAPN13, CASQ2, CATSPER3, CC2D2B, CCDC184, CCDC85A, CCDC92, CCL20, CCL5, CCNA2, CCNB1, CCNF, CCSER1, CD40, CD48, CDC20, CDC6, CDCA2, CDCA3, CDCA7, CDK1, CDKL2, CELF2, CENPA, CENPE, CENPL, CENPN, CENPW, CERT1, CHCHD6, CHKA, CHRNB2, CIART, CIDEC, CISH, CKAP2, CLEC11A, CLEC4E, CLTB, CNPY1, CNTN1, CPEB1, CPED1, CPM, CRABP2, CRACD, CRB1, CREB5, CSF3, CSGALNACT1, CTNS, CTSC, CUX2, CX3CL1, CXCL14, DACH1, DACT1, DAO, DCTPP1, DDIT3, DEPDC1, DHCR7, DIO2, DLG2, DLGAP5, DLX2, DNAH10, DNAJB9, DRC1, DRC12, DTNA, DUOX2, DYNC1I1, E2F8, EEF1A2, EGLN3, ELOVL3, ENOX1, EPHA6, ERBB4, ERO1A, ESCO2, ESM1, EXO1, EXOC3L4, EXTL1, FANCD2, FAT2, FBP2, FBXO5, FGF19, FGF23, FGR, FLRT3, FOXA1, FRAS1, FSTL5, GARIN1B, GAS2, GCNT4, GFI1, GFRA3, GJB7, GLDN, GLRA3, GPNMB, GPR137C, GPR17, GPR35, GPR68, GPR85, GZMA, HAS2, HEATR4, HJURP, HMMR, HMOX1, HOOK2, HOPX, HOXC10, HPSE, HSD11B2, HSPA4L, HSPB8, HTR2A, ICOSLG, ID1, IGFBP1, IGFBP3, IL11, IL27, IL33R, IL37, ILDR1, INHBE, IRAG2, ISG15, JAKMIP2, KCNC3, KCTD16, KIAA1549L, KIF11, KIF14, KIF15, KIF18B, KIF1A, KIF20A, KIF20B, KIF22, KIF2C, KIFC1, KLF15, KNG1, LENEP, LIMS2, LIN7A, LIPG, LRRC31, LRRC75A, LRRIQ1, LTB4R, LY6G6C, LYST, MACC1, MAGI2, MAP2K6, MAP3K13, MAP3K8, MARCKS, MAST1, MAT1A, MDGA2, MEDAG, MGST2, MICU3, MIS18A, MKI67, MLLT11, MMP1, MMP27, MMP3, MORN4, MPL, MPP7, MPV17L, MUC1, MUC15, MXI1, MYB, MYH15, MYLK, MYO15A, MYO1G, MYO7B, MYORG, NCAPG2, NCF2, NDC80, NEK2, NEURL1B, NFIB, NIBAN1, NIPAL4, NPAS4, NPNT, NPR3, NREP, NRG1, NRIP3, NRSN2, NUF2, NUSAP1, OCA2, OIP5, OSCAR, OTOF, OTULINL, PARM1, PBK, PCBP3, PCDH7, PCGF5, PCLAF, PCNA, PDCD1LG2, PDZD7, PDZK1IP1, PEG10, PFKFB3, PIK3AP1, PIK3CD, PITPNM3, PITX1, PKIG, PLA2G15, PLCG2, PLCXD2, PLIN2, PLPPR1, PNPLA3, POSTN, PPFIA3, PPP1R15A, PPP1R16B, PPP1R1B, PPP1R3A, PPP1R3C, PPP1R9A, PPP2R2B, PRDM16, PRR11, PRUNE2, PRXL2A, PSMB11, PTPRR, PTTG1, QRFPR, RAB15, RAB32, RAB38, RALGAPA2, RASGEF1C, RASSF9, RFTN2, RNASE2, RND2, RORA, RPUSD3, RRAGD, RRM2, RSPO2, RTN1, S1PR1, SAMD12, SAMD13, SAMD3, SAT2, SCN2A, SCP2D1, SDK1, SEL1L3, SELE, SELP, SEMA3E, SERINC2, SFTPC, SH3BGRL2, SHCBP1, SHF, SHMT1, SLAMF8, SLC12A1, SLC19A2, SLC22A14, SLC26A4, SLC26A7, SLC28A1, SLC2A3, SLC31A2, SLC37A2, SLC38A8, SLC3A1, SLC47A1, SLC4A10, SLC52A3, SLC5A6, SLC6A2, SLC9A3, SLC9A9, SLCO4A1, SNAP91, SNTB1, SOAT2, SOCS3, SORCS2, SORT1, SOX4, SPAG5, SPNS2, SPRY1, SRGAP3, ST8SIA2, STAP2, STARD10, STC2, STEAP4, STRA6, STRC, STX11, SVIL, SYT11, TAS2R60, TES, TGFB2, TGM2, TLR2, TM4SF19, TM7SF2, TMEFF2, TMEM117, TMEM158, TMEM238, TNC, TNFAIP2, TNFSF15, TOP2A, TRIOBP, TRPM2, TRPM3, TRPM6, TRPM8, TTK, TUBA1C, TUBAL3, UAP1L1, UBE2C, UHRF1, UNC13B, VAT1, WASF1, WNT6, ZC3H12D, ZDHHC14, ZNF827, ZSCAN22, ZWINT

Column: 13071_2022_5405_MOESM12_ESM.xlsx-TZ_24h-vs-C_24h-gene_symbol
Caption: 460, 957 and 110 relationships within categories TZ_24h-vs-C_24h, TZ_48h-vs-C_48h and TZ_48h-vs-TZ_24h, respectively (Additional file **12**)  Additional file 12: Data S10. The trans-target genes predicted for differentially expressed lncRNAs (DElncRNAs)
Genes (73): ABCA12, ADPRH, AK4, AMPD3, BATF2, BDKRB1, BDKRB2, BHLHE41, BRSK2, CACNA1C, CACNB4, CBFA2T3, CCBE1, CCDC170, CCN5, CD44, CDC20B, CMPK2, DIO2, EEF1AKMT3, EPB41L4B, ERAP2, EXPH5, FAM222A, FAM78B, FOXF1, FUT1, GASK1B, GJA5, GREM1, HERC6, HMCN1, HS6ST3, ID4, IGSF3, IL36B, INSL6, IRF1, ITGB3, ITGB8, KLHL38, KLK10, MINAR1, MMP1, MOCOS, MX2, MYCL, NIPAL4, NKD1, NOG, OXER1, PAWR, PDXK, PGLYRP2, PPP1R16B, PRSS35, PTGFR, RAB11FIP4, RFLNB, RIPOR2, RIPOR3, SELE, SEMA6A, SOX9, SYT16, TBX2, TC2N, TLR2, TMOD2, TMPRSS2, TNFSF18, TSPAN18, TYK2

Column: 13071_2022_5405_MOESM12_ESM.xlsx-TZ_48h-vs-C_48h-gene_symbol
Genes (109): ABCA12, ABCC9, AK4, AMPD3, ANKH, ANKLE1, APLNR, ARHGAP26, BARD1, BATF2, BDKRB1, BDKRB2, BHLHE41, CABLES1, CACNA1C, CACNB4, CBFA2T3, CCBE1, CCN5, CD44, COL11A1, CYFIP2, DAPP1, DEPDC1, DUSP2, EDN1, EEF1A2, EGR1, ERAP2, ERBB4, EVA1B, EXTL1, FAM124A, FAM78B, FBLN5, FRAS1, FZD8, GJA5, GJB7, GREM1, HHLA2, HOXC13, HS6ST3, ICAM1, IFITM5, IGSF3, IGSF9B, IL36B, INSL6, IRF1, ITGB3, ITGB8, KCNB2, KCNG3, KIF1A, KLHL38, KLK10, MAP3K13, MINAR1, MOCOS, MX2, MYCL, MYORG, NCMAP, NIBAN1, NKD1, NRSN2, OXER1, PDXK, PITPNM3, PLIN2, PPM1L, PPP1R16B, PRSS35, PTGFR, RAB27B, RAB29, RCSD1, RFTN2, RHBDL3, RINL, RIPOR2, RNFT2, S1PR3, SAMD12, SELE, SEMA4B, SLC4A4, SLC4A5, SLC5A6, SLC7A11, SLITRK5, SNAP91, SOX4, SOX9, STK32A, SYT16, TCP11L1, TLR2, TMEM108, TMEM158, TMOD2, TMPRSS2, TNFSF18, TNFSF4, TRPM8, TTK, VASH2, WNT6

Column: 13071_2022_5405_MOESM12_ESM.xlsx-TZ_48h-vs-TZ_24h-gene_symbol
Genes (26): ABCC9, CPM, DEPDC1, DIO2, EEF1A2, ERBB4, EXTL1, FRAS1, GJB7, GLDN, GPR17, MAP3K13, MMP1, MPV17L, NIBAN1, NIPAL4, PLIN2, PPP1R16B, RASSF9, SAMD12, SELE, SLC5A6, SNTB1, TLR2, TRPM8, TTK
